Paper: PMC11491312
Source: Rummagene, which extracts columns of genes from supplementary tables. Genes are given as human symbols even where the study used another organism, and not in the table's order.

Column: JCMM-28-e70083-s002.pdf-0-Gene
Genes (7): CHST9, HMGN4, ITGAV, KLHL2, RAP2A, SLC9D1, ZFYVE26
